Paper: PMC9846555
Gene lists read by software from the paper's tables and supplementary files (Rummagene). Names were converted to human gene symbols, whatever the organism studied; row order is not kept.

Column: Table2.DOCX-0-HELLS
Caption: Click here for additional data file
Genes (26): SP1, ZFP69B, MAPK8, ANGPTL7, ATM, ANO6, PRKAA1, KLHL24, MAP3K5, IL33, HELLS, RB1, TGFBR1, STMN1, BMAL1, RRM2, FBXW7, AURKA, BACH1, IREB2, GABPB1, PIK3CA, FANCD2, ZEB1, TFRC, TUBE1

Column: Table2.DOCX-1-METTL14
Caption: Click here for additional data file
Genes (6): FMR1, RBM15, YTHDF3, METTL14, HNRNPA2B1, YTHDC2
